Source: Rummagene, which extracts columns of genes from supplementary tables. Genes are given as human symbols even where the study used another organism, and not in the table's order.

Genes (8): ITGA11, IL6, GDF15, REG1B, PRSS8, ITGAV, CHI3L1, CD274
Column: 41467_2025_66483_MOESM1_ESM.pdf-9-Unnamed_0; 41467_2025_66483_MOESM1_ESM.pdf-11-Unnamed_0; 41467_2025_66483_MOESM10_ESM.xlsx-SD8-Unnamed_1; 41467_2025_66483_MOESM12_ESM.pdf-107-Unnamed_1; 41467_2025_66483_MOESM12_ESM.pdf-108-GDF15; and 2 more

Genes (19): REG3A, ITGA11, ITGAV, PRSS8, IL15, TNF, ASGR1, GSN, CSF1, IL18BP, IL6, WFDC2, VSIG2, CHI3L1, CD274, VWA1, CXCL11, REG1B, GDF15
Column: 41467_2025_66483_MOESM13_ESM.xlsx-Figure_3a-Feature

Paper: PMC12749172
